Source: Rummagene, which extracts columns of genes from supplementary tables. Genes are given as human symbols even where the study used another organism, and not in the table's order.

Genes (54): ATP5PB AURKA BBOF1 BMI1 CASP2 CBFB CDC20 CENPV CHP1 CLIC4 CMTM3 DKC1 DNAJC15 ELAVL1 ERCC3 ESPN ESR1 FBXO28 FOXJ1 GJB2 GPAT3 GPD2 HERPUD1 IFI27 IFI6 JAZF1 KRT5 LGR5 MAPKAP1 MCM2 MUC16 NID1 NQO1 NSF PLEKHS1 PROSER1 PRXL2A PSPC1 RAPGEF2 RSPH1 S100A8 SERF2 SHROOM3 SKP2 SLPI STMN1 SUZ12 TBX2 TMOD3 TPD52L1 TRIM33 UBE2J1 XIAP ZFP36L2
Column: JCMM-28-e70312-s001.docx-0-Genes_symbol

Paper: PMC11669186
